Paper: PMC10583437 (part 1 of 2)
Gene lists read by software from the paper's tables and supplementary files (Rummagene). Names were converted to human gene symbols, whatever the organism studied; row order is not kept.

Column: 13059_2023_3075_MOESM11_ESM.xlsx-Supp_Tab10_drug_cocktail_preparation-CYP
Caption: − 80 °C for a maximum of six months (“compound stock concentration”, Additional file **11**)  Additional file 11: Table S10. Drug Cocktail preparation
Genes (5): CYP2C9, CYP3A4, CYP2D6, CYP1A2, CYP2C19

Column: 13059_2023_3075_MOESM4_ESM.xlsx-Supp_Tab3_top25_TFs_ChEA3_per_subgroup-TF
Caption: Considering the top 500 differentially expressed genes per subgroup, key hepatic TFs, such as HNF**4**  Additional file 4: Table S3. ChEA3 results per subgroup
Genes (88): ZNF518A, HNF4A, E2F1, ZNF831, ZNF581, FOXP3, SCML4, TP53, LCOR, ZNF878, ZNF395, IKZF3, ZNF837, KMT2A, E2F7, ZBED5, ZNF148, MLXIPL, NME2, CREBL2, ZNF451, ZNF33A, ZNF655, BATF, ZNF514, AR, MLX, BPTF, SON, EEA1, ZBED6, NFAT5, CENPA, NR1I2, FOXM1, POU5F1B, ASH1L, TEAD1, SNAPC5, CHCHD3, NR1I3, ZNF12, ARID3C, SPI1, CREB3L3, THAP11, E2F2, MYC, DMTF1, STAT4, THAP4, ZNF32, PA2G4, ZNF80, MTERF3, DRAP1, ZNF511, RUNX3, PRMT3, MYBL2, MYSM1, NR1H4, CREBZF, POU2F2, IKZF1, HMGA2, CREB3L2, SPEN, SP140, CENPX, ZNF367, GTF2I, DNMT1, THAP7, CLOCK, TBX21, HIF1A, HMGN3, ZBTB38, ZNF841, TFDP1, BAZ2B, NFIC, PREB, GTF3A, MYBL1, GLMP, UBP1

Column: 13059_2023_3075_MOESM10_ESM.xlsx-Supp_Tab9_unaffected_and_affected_genes-Cocktail_specific_bile_sterols
Caption: Additional file 10: Table S9. Genes up-regulated upon Cocktail with and without FFA
Genes (171): CYP2A7, EFNB2, KCNJ15, GDF15, SLIT2, RASGRF2, PSG9, S100A14, LYZL2, IGFBP3, WIPF1, SH2D5, AKAP12, ARC, TMEM233, CX3CL1, SEMA7A, MUC13, BHLHE40, ZNF749, RNF122, HSPA6, RAB7B, DNMT3L, NOD2, RASL12, KRTAP4-4, ZIC5, CCDC144A, FXYD2, PKMYT1, IFI16, PDGFB, CHST10, GRIP2, NDRG4, ECM1, GAB2, GDNF, IL33R, DLX2, CNTFR, H2BC18, CYP1A2, SSTR2, HDAC9, SLC6A6, RSAD2, RUBCNL, TANC2, NFATC4, CCL5, CCDC88C, ZSWIM4, EFCAB5, BLK, FADS1, DNAH17, KLF5, NPIPA5, MT1H, VXN, FAM131C, NR4A1, DUSP4, PLEKHO1, RASGRP2, TRIM9, ALOXE3, TNFAIP3, SV2B, NTF3, CYP3A4, CRCT1, IRF4, AOC3, MT1B, RHEBL1, IFI44L, MT1G, SRD5A2, C2CD4A, ARL4C, CYP1B1, CD300LB, DCDC2C, CREB5, CMTM3, SLC30A2, B3GNT4, GZMM, TMEM163, DNAAF1, MAFA, SPANXN5, TEKT4, SIK1, CYP2B6, SPRR3, GNA13, GJB3, F8A3, F2RL2, DYNLT4, TNFSF9, DUSP5, CDR2L, FGD5, AMZ1, DCAF4L1, EYA2, EPB41L1, FHDC1, CAVIN4, ANKRD1, ASIC3, HLA-DMA, FAM167A, ICOSLG, FOSL1, GLIPR1, TFCP2L1, FMNL2, ZNF703, RRAD, POR, GREM1, BRINP2, ZIC2, COL7A1, IGLL1, MAFF, ARL14, H4C2, ZNF519, MDFI, SLCO5A1, SMAD6, CACNA1H, LRRTM2, GEM, CYP1A1, NEURL3, SPDYE1, ZNF711, LBH, SLC47A2, ATF3, IRAK2, KLF10, KLF11, RGS9, PCDHGA5, LRRC7, CHTF8, ID4, LDLR, SERPINE1, SIM2, ELF4, NEFM, TRAF1, MT1HL1, HBEGF, THBD, C4orf54, NR4A2, PDE8B, LPAR3, SFN, ATP1B2

Column: 13059_2023_3075_MOESM10_ESM.xlsx-Supp_Tab9_unaffected_and_affected_genes-Unaffected_bile_sterols
Caption: Additional file 10: Table S9. Genes up-regulated upon Cocktail with and without FFA
Genes (85): CYP1B1, SLC6A6, CREB5, GDNF, ARL14, CNTFR, NTF3, ELF4, KLF10, ZSWIM4, TMEM163, NDRG4, NFATC4, BLK, IRAK2, CCL5, LDLR, FGD5, F2RL2, KCNJ15, THBD, IRF4, C4orf54, DUSP5, ALOXE3, GEM, NOD2, MDFI, AMZ1, FHDC1, CYP2B6, RRAD, TRAF1, KLF11, PDE8B, DUSP4, TNFSF9, FAM167A, RGS9, MT1H, MT1G, CHST10, DCDC2C, SLCO5A1, FMNL2, KRTAP4-4, GNA13, H2BC18, RSAD2, FOSL1, RUBCNL, MAFF, ICOSLG, HSPA6, S100A14, CMTM3, KLF5, TNFAIP3, ARL4C, B3GNT4, H4C2, IFI16, PLEKHO1, CYP1A2, PDGFB, POR, ATF3, SFN, SLIT2, SLC30A2, CX3CL1, GAB2, RHEBL1, NEURL3, GZMM, MT1B, TMEM233, ECM1, IFI44L, HBEGF, CYP1A1, GDF15, C2CD4A, AKAP12, IGFBP3

Column: 13059_2023_3075_MOESM10_ESM.xlsx-Supp_Tab9_unaffected_and_affected_genes-FFA_specific_bile_sterols
Caption: Additional file 10: Table S9. Genes up-regulated upon Cocktail with and without FFA
Genes (208): PDE8B, CLDN4, GNA13, GPRC5A, B3GNT5, BCL2L11, PMAIP1, BLK, WEE1, FOSL1, H2AC21, SLC6A6, PRAG1, FAM167A, PLK3, KLF5, GCSAM, SLCO5A1, HIVEP2, RUBCNL, TFPI2, ARAP3, GDF15, AKAP12, LIF, MT1G, MAFK, GBP5, ARL4C, CCDC187, GZMM, MDFI, FGF21, H2AC4, ADAMTS9, NEURL3, RIMS2, ECM1, FSIP1, GAS2L3, H4C2, CARMIL2, C11orf86, FBXL7, MAFF, OASL, DUSP5, B3GNT4, LVRN, LDLR, LSAMP, ENO2, DAGLA, S100A14, ANKRD22, CXCL8, NTF3, PDE7B, ETV4, SPDYA, KCNJ15, CYP2B6, HK2, ADCY2, ISG20, ZFP57, DIPK1C, LDAF1, H2BC18, AREG, NDRG4, MT2A, GEM, ANKRD33, FEM1C, IER5, PREX2, CYP1A2, CD44, METRNL, IGFBP3, ATP6V0D2, SFN, IGFBP1, TMEFF1, MT1H, CCL5, DUSP4, MT1B, KCP, TNFSF9, ICOSLG, MUC12, GPR37L1, ALOXE3, MCF2L2, CYP1A1, PIM1, FBXO32, TNFAIP3, PMEPA1, SPRR2D, CREB5, THBD, OLAH, FHL2, C9orf153, PEX5L, ANGPTL4, PTCHD1, DCDC2C, HSPA6, KRTAP4-4, KLF4, TMEM163, ELF3, SLC30A2, NKX2-2, TMEM233, GOLGA7B, C11orf96, FLI1, PHLDA1, WNT11, H3C1, ZNF267, POR, RRAD, PLEKHO1, IFI16, RAP1GAP2, DEUP1, NECTIN4, CHST10, RHOF, TRAF1, STK17B, NACAD, SLIT2, FOXP3, TREM1, KLF10, PHLDA2, GNAZ, RHEBL1, SRXN1, ZNF296, LSMEM2, CYP1B1, NOD2, FMNL2, FHDC1, FGD5, AMZ1, ARL14, CCL20, RSAD2, GDNF, APOBEC2, TMEM217, PDGFB, CAMK1G, PTGER4, BTG2, ELF4, CSF2, KLF11, IRF4, C2CD4A, HSPBAP1, IRAK2, CYP19A1, PCDH11X, N4BP3, NPIPA2, CD109, H4C15, ZSWIM4, GLT8D2, C1QTNF7, FAM222A, C4orf54, PDK4, CNTFR, GAB3, CX3CL1, NAV3, BBS12, NFATC4, SPOCD1, ADCY7, ATF3, LOXL3, KITLG, SLC9A2, CMTM3, BBC3, GJC1, RGS9, IFI44L, PPP1R15A, HBEGF, IL12A, GAB2, CXCL1, F2RL2, E2F7, PLIN2

Column: 13059_2023_3075_MOESM10_ESM.xlsx-Supp_Tab9_unaffected_and_affected_genes-Cocktail_specific_carbs_phaseII_stress
Caption: Additional file 10: Table S9. Genes up-regulated upon Cocktail with and without FFA
Genes (149): QSOX2, CTAG2, PDE8B, DMPK, WDR27, LDLR, DHX34, POU2AF3, ARID3B, XYLT2, NPIPB2, AMPD3, GRB7, CACNA1H, CLCN6, RGMB, TMEM185B, IL6R, IFFO1, CNTFR, PLCD3, FADS1, SLC19A1, ZNF30, SPRY4, GDF15, SLC4A7, CYP2B6, DUSP5, SLX1A, RHEBL1, SLC7A1, F8A1, B4GALT6, PLEC, MRPL53, TNFRSF1B, H2AC19, CYP1A1, GAL, RPS6KL1, SERPINE1, UQCRHL, EPPK1, METRNL, ZNF333, CYP3A4, MT1G, PDK4, TMEM43, ZDHHC8, CPT1B, APOBEC3B, HSPA6, FEM1A, SLC26A1, FAM222A, NUP210, FGD5, ASNS, PLXNA2, GCNT4, RCE1, ZNF697, EPOR, SLC25A25, ACSL5, SLC6A9, DRC7, MT1H, VLDLR, GEM, ICOSLG, MT1X, MSMO1, LRRC37B, TBC1D10B, TLE6, NKD2, EPHA2, LSP1, PRMT2IP, MARCHF3, MROH8, TMEM217, SNAI2, MAPK8IP3, SFN, AGAP4, SSTR1, TSKU, EEF1A2, PMAIP1, ARMH4, SH2D5, DNAJB5, ADM, LRP3, CHTF8, UGT1A1, EPB41L1, NIPAL1, CYP1A2, TVP23B, IFITM1, SLC6A6, FAAP24, MANEAL, MT1M, F2RL2, SLC12A7, P2RY11, NPTX2, MEF2D, TMEM233, TAF1C, ZNF142, ZSWIM4, TXNIP, FLVCR1, CARD9, PDGFB, TANC2, CYP3A5, CYP2U1, POR, RTN4R, NUMBL, FST, DNLZ, PLEKHO1, ZNF662, ZNF865, PRAG1, THTPA, RGS9, RAD9A, CAPN12, IGFBP1, DAGLB, HYPK, GAB2, CYP1B1, FOSL1, FBXO46, MT2A, ADAT3, RSAD2, ALAS1

Column: 13059_2023_3075_MOESM10_ESM.xlsx-Supp_Tab9_unaffected_and_affected_genes-Unaffected_carbs_phaseII_stress
Caption: Additional file 10: Table S9. Genes up-regulated upon Cocktail with and without FFA
Genes (88): FLVCR1, FADS1, SLC12A7, POR, HSPA6, IL6R, GAL, PLXNA2, RCE1, TMEM185B, SNAI2, SFN, TNFRSF1B, CPT1B, F2RL2, ZNF662, PLEC, PMAIP1, CNTFR, PLEKHO1, PRAG1, ASNS, TXNIP, RPS6KL1, CTAG2, MARCHF3, ICOSLG, RTN4R, SH2D5, NKD2, GEM, SLC6A9, METRNL, EPHA2, SLC19A1, CLCN6, AGAP4, MEF2D, TBC1D10B, GRB7, NUMBL, MAPK8IP3, TMEM217, WDR27, DUSP5, POU2AF3, FOSL1, RHEBL1, MROH8, ZSWIM4, TANC2, SLC6A6, DMPK, MT1G, SLC25A25, VLDLR, CYP1A1, NPTX2, SPRY4, EPOR, RGS9, NUP210, FBXO46, RGMB, DHX34, SERPINE1, MT1H, EPPK1, IGFBP1, DNAJB5, LDLR, CYP2B6, PDK4, GAB2, MSMO1, QSOX2, ZNF333, CAPN12, GDF15, SLC7A1, CYP1A2, FAM222A, MT1X, PDGFB, GCNT4, MT2A, ADM, ARID3B

Column: 13059_2023_3075_MOESM10_ESM.xlsx-Supp_Tab9_unaffected_and_affected_genes-FFA_specific_carbs_phaseII_stress
Caption: Additional file 10: Table S9. Genes up-regulated upon Cocktail with and without FFA
Genes (419): AKAP12, B3GNT5, CSF1, JAG1, PGGHG, MT1H, KLHL11, ALG10, MAPK8IP3, OTUD1, SLC25A25, RSRP1, NFATC4, STXBP1, FAM222A, CCDC183, TMEM201, PLD6, BRCA2, ATP6V0D2, FADS3, TNFAIP3, KDM6B, BHLHE40, ZNF845, CHRNA5, ATP13A1, TNFRSF1B, MT2A, IL15RA, PKDCC, DDIT4, PMAIP1, RALGDS, POU2AF3, CHKA, S100A6, PIK3CD, SLC75A1, LIMA1, CD276, B3GNT3, TBX19, ITPRIP, NR1D1, GALNT7, SLC7A5, FOXQ1, TMEM185B, CNTFR, SERPINE2, CIART, SLC1A5, RIC3, BCO1, SRPX, FUT1, QSOX2, CAPN12, PRNP, CXCL3, EPCAM, HSPA13, ADM, ASPHD1, CCNE2, KLF4, TRAF1, PFKFB2, KLHL17, DBN1, TLE3, QSOX1, MT1G, SPRR2D, ATF3, PLA2G4B, LAMA4, PDE7B, SLC2A1, GOLGA8A, ZNF316, KLHL29, LDLR, RPS6KL1, ISG20, SVIL, FXYD5, GPAT3, CMTM3, SLC30A2, FSTL3, LRP12, PHKA1, INTS15, FBXO32, FIGNL2, PLXNA2, SPINT1, WDR27, ADA2, IRF4, AQP3, F2RL2, RHCG, ERN1, SLC25A47, IFITM10, C6orf141, APOA4, CA12, ZNF333, ICOSLG, PRPH, UPP1, SLC7A1, FBXO46, ASNS, FLNC, TPSG1, REEP4, CXCL2, THEM6, RHEBL1, SLC2A6, POR, NR0B2, TNFRSF9, VPS37B, C11orf96, KCNK1, NOTCH1, TAF1A, DMPK, MSX1, PLXNA3, NUP210, MT1X, C2CD4B, CYP1A2, LRIG2, DNAJB5, ZFP57, SCNN1D, GPRC5A, RAP1GAP2, PRR18, MARCHF3, CIDEC, SLC19A1, RGL3, CD55, ZNF628, LDLRAD3, PTTG1, PABPC1L, GOLGA6L10, SLC10A3, DUSP1, RGS9, SERPINE1, TREM1, FAM110A, VLDLR, KCNMB3, GAS2L3, NKX2-8, NKD2, PRH1, SLC19A2, CX3CL1, NEURL3, CNNM4, TMEM92, IL36R, WSB1, GEM, TPRA1, MYO1G, TAC1, CALCA, CDHR2, HSPBAP1, PIM1, PLIN2, PRELID3A, RIN1, PHLDA2, SLC1A4, CENPL, THSD1, PIM3, AGAP4, BEX4, FKBP6, MEF2D, GCNT3, SUSD1, HIC2, TIPARP, ATP2B4, TRIB3, CYP1A1, PCDH1, ZBTB34, ADRB2, SACK1G, TMC7, SLC9A2, RAB3IL1, TMEM184A, SLC26A11, CYP2B6, CD44, ZNF417, ANGPTL4, ALG10B, LDAF1, FADS1, TGFB1, CNOT12, MAFG, PDK4, NCR3LG1, CLDN4, CLCF1, STC2, TRIM31, BACH2, MSMO1, CEP295, SFN, CDK5R1, CHRD, PTX3, TNFSF9, MAFK, CDCA4, FIBIN, SNAI2, TRAPPC14, SMPX, CXCL8, CTSD, A1BG, SCX, TIMP1, ZNF213, TXNIP, OSGIN1, PTGER4, SLC6A9, TNFRSF10B, NLGN4Y, TRABD2A, NUMBL, PHLDA1, OTUD3, FUT4, A4GALT, TAF4B, GOLGA6L9, LRP8, RAET1E, APOA1, LCN2, IQGAP1, OXT, SLC7A11, KLHL21, MAFF, FLVCR1, SPRY4, AREG, LCN12, SLC30A1, SLC25A36, GOLGA7B, EFNA1, DAGLA, FEZ1, TMEM209, ADAM17, PLK3, SLC52A2, TMEM217, JUNB, RTN4R, CCL2, GDF15, ARID3B, FLCN, BTG2, METRNL, IFNLR1, TBC1D10B, IGFBPL1, IER5, ZSWIM4, CTAG2, TMEM268, TNFRSF11B, RRAD, APOA2, RCE1, NFKBIA, RGMB, SLC20A1, RIT1, ARHGEF3, JUN, GNA13, ELF3, CPT1B, DRAM1, OBSCN, EEIG1, BTN2A1, NUAK2, PTCH1, MTHFD2, ZC3H12A, PLXND1, PRAG1, WNT11, DHX34, EDA2R, NPIPA1, CCNL1, POMT2, PDGFB, MROH8, GRB7, EPOR, CSRNP1, NOD2, HEY1, IL6R, CCDC134, ITGA2, CACHD1, NPIPB4, ARRDC2, QPCT, NPTX2, COTL1, MACIR, DNHD1, LMOD3, RSPH1, ZNF136, KLF11, ZNF107, SOCS1, DUSP5, CCK, TRAF5, ZNF662, GCNT4, KLF10, IGFBP3, SLC3A2, CHST14, IRS2, SGSH, CLCN6, IGFBP1, LIF, HSPA6, NFKBIZ, POPDC2, SLC22A15, RUNX1, FSIP1, GAB2, IER3, CATSPERG, SLC6A6, DISP1, PLEKHO1, NECTIN4, TOX3, ZNF354B, FCER1G, TGFB1I1, BBC3, KCTD15, COXFA4L3, NPTXR, SLC12A7, KCP, PPP1R15A, CEBPD, TANC2, BICRA, PLEC, EPPK1, ZNF526, CD274, CLDN23, MYADM, GAL, NPC1, GNAZ, FOSL1, MIDEAS, EPHA2, LIMCH1, ITPR3, FHL2, SH2D5, SUSD6, FICD, EMP1, CCL20, CHST1, SLCO5A1, BMP4, CXCL1

Column: 13059_2023_3075_MOESM10_ESM.xlsx-Supp_Tab9_unaffected_and_affected_genes-Cocktail_specific_lipid_phaseIII
Caption: Additional file 10: Table S9. Genes up-regulated upon Cocktail with and without FFA
Genes (167): POLI, KLF7, RBM38, GAREM1, FZR1, TRIM55, TBC1D3L, PNP, MMS19, PIM1, NPIPA1, PLEKHM1, TRAF1, KLF11, CNOT6, CRP, RCL1, TEP1, IRAK2, PPP2R2D, FOXK1, ZSWIM4, PWWP2B, GAB2, HDAC3, UBALD1, BBC3, MAP3K3, GTPBP1, STK40, DUSP8, BOD1, CCDC85B, HMGCS1, RHOF, IER5, MAFF, RAB18, RICTOR, ATOSB, PLA2G2A, AGAP6, TCP11L2, TRAF6, MAFK, RASEF, KCTD5, CD44, PHLDA1, ZNF395, REL, SERTAD2, PDE7B, HSD17B7, CYP1A1, SLC30A2, STK17A, GEM, LPCAT1, ZDHHC18, H2BC21, POR, PHRF1, CYP2A7, PLEKHO1, EPN2, HIVEP2, TUFT1, TNFAIP3, LPIN1, VCPKMT, THOC1, TMEM97, CREB5, PLIN2, EID3, PDK4, NOL6, GLS, PM20D2, CC2D1B, BCL2L11, OXSR1, LONRF1, NEK4, RRAGC, BTG2, CD58, RUSC1, BMAL2, SLC7A11, GNA13, TRIM68, TRMT61A, FMNL2, PRR14, ZNF841, TANGO2, ACSL5, PAFAH2, AHDC1, KEAP1, INPP5E, PPP1R18, NRBP1, RPAP1, PHETA1, STRIP1, TNIP2, XPO7, MYOF, RRAD, CDA, SFN, RCE1, KLF4, ATXN1L, TPM4, PDPR, CENPT, DUSP5, OSGIN1, FOSL2, PRAG1, JAK2, TTI2, LRP3, RGS9, ZDHHC8, RAB3B, SCX, MAP2K3, P2RX7, IRS2, RBMS1, GDF15, ZNF48, TANC2, MVD, ALAS1, BCL6, CASP7, C6orf141, TUBD1, CYP2B6, SMURF2, ARL14, PDLIM3, LDLR, AKAP12, LCP1, MPV17, CYP1B1, ZNF12, MCRIP1, SLC6A6, ARSG, RDH13, ALPK3, ASNS, CYP1A2, SERPINB9, AKR1C1, CACTIN, LMCD1, ZNF274, KLF10

Column: 13059_2023_3075_MOESM10_ESM.xlsx-Supp_Tab9_unaffected_and_affected_genes-Unaffected_lipids_phaseIII
Caption: Additional file 10: Table S9. Genes up-regulated upon Cocktail with and without FFA
Genes (74): RICTOR, GTPBP1, MAFF, SLC30A2, STK17A, SLC6A6, FOXK1, PLEKHM1, IER5, MAFK, BOD1, BMAL2, GNA13, CD44, CYP1A1, IRAK2, STK40, TUFT1, PIM1, KLF4, RGS9, ZSWIM4, P2RX7, SCX, RASEF, PLIN2, TNFAIP3, FZR1, LPCAT1, PRAG1, FOSL2, DUSP5, GAB2, TPM4, TRAF1, GAREM1, TRMT61A, SERTAD2, ZNF841, IRS2, BCL2L11, SERPINB9, AKAP12, CASP7, RRAD, UBALD1, MAP2K3, PLEKHO1, SLC7A11, BTG2, CDA, PDK4, JAK2, RRAGC, BBC3, SFN, LDLR, KLF11, KEAP1, GDF15, PDE7B, RAB18, PPP2R2D, KLF10, GEM, NRBP1, CYP1B1, DUSP8, BCL6, PHLDA1, RHOF, HIVEP2, GLS, PWWP2B

Column: 13059_2023_3075_MOESM10_ESM.xlsx-Supp_Tab9_unaffected_and_affected_genes-FFA_specific_lipids_phaseIII
Caption: Additional file 10: Table S9. Genes up-regulated upon Cocktail with and without FFA
Genes (337): ETS1, DAPK3, SPRED1, RAB18, NDRG1, EEIG1, ADAMTS9, CA12, BBC3, MAP2K3, NR4A1, CCDC9, ZNF71, TTC7B, MAP1S, GADD45A, JAK2, AREG, CSRNP1, CHST1, CEP135, SERPINE2, MARCKS, GPR37L1, FGF13, FEM1C, BCL6, TIAM1, TLR2, PPM1D, LIPT1, BTG2, GPR35, ABTB2, KEAP1, GPSM1, OSGIN2, BCL10, MEX3C, OSER1, INF2, IER5, SOWAHC, JUND, RAB43, DOK1, SCX, LCN2, CNTFR, NEURL3, RFX1, FOSL1, ZBTB21, PRPF39, SLC30A2, RUNX1, TAF4B, RGPD5, GAREM1, HSPA6, GEM, RICTOR, CAMSAP1, TOX3, ZCCHC3, SLCO5A1, ZSWIM4, BOD1, SLC2A1, IRAK2, BORCS6, P2RX7, MARCKSL1, ATP2B4, FZR1, SLK, TBC1D10B, TIPARP, CEBPB, LPCAT1, BHLHE40, NFKBIA, ABI1, FNIP2, GALNT7, BCAR1, GDF15, IGFBP3, NFKBIE, FGF2, MT1G, STK17A, DISP1, TENT5A, SACK1G, KLHL11, TPM4, INKA2, MYO1E, TRMT61A, KLF16, EPS8L3, MICALL1, HCFC1, FHL2, SERTAD3, PALLD, NFIL3, IRS2, DRAM1, LRFN4, HMGA1, AKAP12, ZNF841, FEM1B, RB1CC1, JOSD1, CEP250, KLHL24, N4BP3, PHLDA3, MAFF, KLHL28, NR2C2AP, TIFA, C11orf96, SYNJ2, CIDEC, RRAGC, MIER1, CEBPG, GAS2L3, DDX3Y, KIF5B, BACH2, TP53BP2, NRBP1, GRPEL2, PGM2L1, TNFRSF21, ZNF267, RBM22, CTU1, CD109, BIRC3, SRXN1, PHKA1, MOSPD2, MYO10, PLEKHM2, RUBCN, DUSP8, HERC3, BTG3, CCL20, SMURF1, RILP, ATF3, STK17B, SNRNP40, PRAG1, NR1D2, MAP1B, RBM24, ZNF639, UPP1, FAM222A, CCDC6, ZNF449, ZNF616, KCNK1, TBX19, TAF1D, GNA13, SERPINB9, ZNF432, KLF5, MTHFD2, SH3TC1, YOD1, ZNF473, RBBP5, SERTAD2, ARID3B, KDM7A, FSIP1, KLF11, RGS9, TRIM22, JUNB, MSANTD3, TSPYL2, MICB, IGFBP1, PFDN2, NECTIN4, CYLD, EXOC2, UBALD1, TXNRD1, PXYLP1, RAP2B, KDM2B, EIF1B, VIM, LYAR, RNF168, PLEKHO1, HIVEP2, DOT1L, ZNF143, CCDC93, MT2A, KLF10, CFAP20, MAFG, SACS, VPS37C, DDX21, CDKN2AIP, PRXL2C, GAB2, TMEM217, BMAL2, UBASH3B, LZTS3, FILIP1L, C9orf72, ARL4C, OTUD1, CCDC149, PLEKHM1, SETD1A, GPATCH11, PWWP2B, LSM11, HSPA1B, ISG20, PDP1, ETV5, PPP2R2D, TMEM44, PHLDA1, WEE1, ACVR2B, FHDC1, BCL2L11, B3GNT5, MT1E, SFN, PDK4, SIRT1, MT1H, FOSL2, CXCL8, SLC6A6, RPIA, ZEB1, PIM3, GDNF, ETV3, CDA, HSPBAP1, TULP3, MAFK, RRAD, CD44, RHOF, PWWP2A, GMEB1, THG1L, CYP1B1, GLS, TLNRD1, FAM53C, PI4K2A, SNX33, STK40, LDLR, DNAJB1, SLC41A1, ZMIZ1, FBXO32, CASP7, FBXO30, ZNF628, PLIN2, CPAP, CENPQ, SLC7A11, FOXK1, JAG1, ALOXE3, KLF4, ATP6V0D2, ZRSR2, TNFAIP3, MOB2, RASEF, GTPBP1, ZC3H12C, DOHH, CLDN4, TRAF1, MT1X, LIF, ZNF461, WDR43, MIER2, TUFT1, TRIM35, LDAF1, PIM1, ETS2, SMTN, CYP1A1, PDE7B, FNBP4, MMD, DUSP5, ELF3, TIGD5, TNIP1, PPP1R15A, NXT2, PMAIP1, PNMA1, HEATR6, EEF1A2, HECA, ZNF597, ARID3A, CREBRF, RIPK2, ZBTB2, FOXP4, GNAZ

Column: 13059_2023_3075_MOESM10_ESM.xlsx-Supp_Tab9_unaffected_and_affected_genes-Cocktail_specific_losing_expression
Caption: Additional file 10: Table S9. Genes up-regulated upon Cocktail with and without FFA
Genes (96): ATXN7, SERPINE1, TOMM5, TMEM39A, CSKMT, RHBDF2, TMEM97, CYP1B1, UGT1A1, LRRC75A, MT-CO2, SLC12A7, MSMO1, OAT, TNFAIP3, CYP2C8, C1orf56, TMEM233, MT1H, GARRE1, CYP3A5, TMEM131, TTC33, MT2A, ATXN1L, VAMP4, BRD8, ZNF749, ALAS1, PAM16, FOS, CYP2B6, CHRAC1, KCNK1, S100A14, ING3, BOLA2, PTPRG, SFT2D1, MT1M, PRKCE, PAXBP1, CD109, CYP3A4, FADS1, NPB, SSH2, C15orf61, NSMAF, ASB1, LDLR, ZNF717, ZNF419, TM9SF1, CYP1A1, PPM1L, RNASEK, TSKU, SLC25A25, CYP1A2, E2F6, FNIP2, SLC25A32, THSD4, EPPK1, SLC30A6, FAM53C, CMC4, G2E3, TMEM35B, MT1G, TRAF6, CYP4F3, MCRS1, GPAT3, CYP51A1, DPM3, SMIM29, CLN3, C1orf50, MT1X, ZNF395, P4HA1, SRXN1, GDF15, PTPRJ, RGS9, FADS2, SQLE, CYP2A7, POR, CAMTA2, INSR, HEATR3, BEST1, MT1E

Column: 13059_2023_3075_MOESM10_ESM.xlsx-Supp_Tab9_unaffected_and_affected_genes-Unaffected_losing_expression
Caption: Additional file 10: Table S9. Genes up-regulated upon Cocktail with and without FFA
Genes (30): LRRC75A, SERPINE1, FAM53C, CYP1B1, SLC30A6, NSMAF, TRAF6, FNIP2, CYP3A5, GDF15, RHBDF2, FADS1, SLC25A25, CYP2B6, TNFAIP3, TMEM131, ASB1, UGT1A1, GARRE1, SFT2D1, CYP1A2, SQLE, KCNK1, CHRAC1, GPAT3, BRD8, TMEM39A, CYP1A1, LDLR, POR

Column: 13059_2023_3075_MOESM10_ESM.xlsx-Supp_Tab9_unaffected_and_affected_genes-FFA_specific_losing_expression
Caption: Additional file 10: Table S9. Genes up-regulated upon Cocktail with and without FFA
Genes (153): CHKA, RHBDF2, SIPA1L3, GLS, DUSP6, EPHA2, CD44, FAM53C, PDK4, FGF21, PCSK9, BEX2, ERCC6L2, GEM, IGFBP1, TSPAN13, ARAP2, BACH1, FLCN, MDM4, EFNA1, PIM1, BICRA, EEIG1, JMJD1C, SLC7A5, CYP3A5, GNA13, CYTH3, NCR3LG1, TMEM39A, IRAK2, CYP1A1, KCNK1, ZDHHC20, FNBP4, CA12, CYP1B1, NR1D1, IL6R, SQLE, FHL2, SLC30A6, KLHL21, RNF149, PM20D2, AGO3, ARFGEF3, UPF3B, VNN1, NPC1, FAF2, AKAP12, TNFAIP3, OGT, MAFK, NKTR, TCIRG1, PILRB, CREB3L3, NOD2, TMEM131, FEM1C, RICTOR, UGT1A1, MRNIP, NEK3, ATF3, OCLN, SERPINE1, GARRE1, KDM6B, CHRAC1, QSER1, MAFF, CGRRF1, KANSL1, CHD2, ASB1, PPAT, FNIP2, LCN2, PNKP, SLC7A1, BTN2A1, LRRC75A, SLC20A1, CYP2B6, CCL20, ADM, GPAT3, UBN2, ZDHHC18, POR, PLIN2, SETD5, GLA, KLF10, PKIB, MICALL1, MAP2K7, TRIM16, TRAF1, NSMAF, LIMCH1, WDR73, TTC7B, PHC3, SFT2D1, TRAF6, NOXA1, ELF3, KLF11, OSGIN1, SMCR8, CX3CL1, IL15RA, APOA4, RBM5, AKNA, CYP1A2, SACK1G, CRKL, TNFRSF10B, FOSL1, TMEM87A, CLIP1, SRGAP2C, MED1, KIF16B, B3GALNT2, POLR3D, COXFA4L3, RHOF, B3GNT5, SPSB3, LDLR, EID3, SPIRE1, SLC25A25, FMNL2, ABHD3, NFKBIL1, FADS1, NR2C2, GDF15, FOXP2, RTP3, BRD8, SLC7A11, MUS81, ISG20, ABL2

Column: 13059_2023_3075_MOESM10_ESM.xlsx-Supp_Tab9_unaffected_and_affected_genes-Cocktail_specific_all
Caption: Additional file 10: Table S9. Genes up-regulated upon Cocktail with and without FFA
Genes (476): TFCP2L1, TMEM97, FAM53C, DUSP4, IL33R, MDFI, SSTR1, ARL4C, NUP210, SCX, RPS6KL1, PM20D2, CENPT, NEK4, SPRR3, SLC7A1, MT1B, GEM, GJB3, AOC3, DNAJB5, MPV17, THTPA, TANGO2, TBC1D3L, DUSP8, BBC3, MAFF, CACTIN, XYLT2, TMEM163, TEKT4, RUBCNL, F2RL2, PPM1L, KLF7, MCRS1, CLCN6, HYPK, LPAR3, PHRF1, PLCD3, CD109, RAB3B, PLEKHO1, PDLIM3, LYZL2, OSGIN1, SLX1A, FGD5, DHX34, RAB18, TCP11L2, ALPK3, RHBDF2, PLEC, LBH, H2BC18, ZNF841, FADS2, CYP3A5, MAP2K3, B3GNT4, DYNLT4, VXN, RBMS1, PCDHGA5, GAREM1, GLIPR1, BRINP2, H2AC19, BTG2, SQLE, APOBEC3B, CAMTA2, FEM1A, TRIM55, POR, HDAC9, RTN4R, LDLR, CD300LB, UQCRHL, TRAF6, TAF1C, DMPK, P2RY11, MUC13, LPCAT1, HLA-DMA, BOD1, SERPINB9, OAT, CRP, KLF10, B4GALT6, ALAS1, TOMM5, FOXK1, SPDYE1, C2CD4A, MT1HL1, TMEM35B, IGFBP3, ZNF865, CHTF8, PSG9, RASGRP2, FXYD2, EPB41L1, TSKU, ZNF711, TNFRSF1B, SLC6A9, SLCO5A1, UBALD1, ZNF274, EPHA2, LONRF1, LSP1, BLK, PLXNA2, TPM4, FZR1, EFNB2, LRP3, NKD2, STK17A, ZIC2, LRRC37B, CC2D1B, ELF4, MSMO1, VAMP4, BHLHE40, KLF5, SFN, NDRG4, DUSP5, SLIT2, SIK1, TANC2, XPO7, ARID3B, CSKMT, FAM167A, C6orf141, SLC30A6, ZNF30, RAB7B, GCNT4, ARSG, SLC7A11, SSH2, FADS1, GPAT3, RGS9, INSR, PTPRJ, ATXN1L, CDR2L, RICTOR, ZNF717, BRD8, STK40, TRIM9, HBEGF, AKR1C1, KCTD5, MT-CO2, ATOSB, SMURF2, PNP, MARCHF3, MEF2D, SLC19A1, SEMA7A, CYP2U1, CNTFR, ASNS, LRRTM2, VLDLR, NPB, GRIP2, CYP51A1, HDAC3, RSAD2, TNFSF9, ING3, H4C2, S100A14, MT2A, SSTR2, AGAP6, TNFAIP3, FST, SRD5A2, SRXN1, CDA, THOC1, DAGLB, RNASEK, RNF122, PHETA1, DCAF4L1, SLC25A32, FAM222A, PDE8B, SLC47A2, FAM131C, ZNF142, NPIPB2, SLC12A7, TTI2, TVP23B, KCNJ15, CREB5, KLF11, NEURL3, CD58, MT1E, PPP2R2D, FLVCR1, BCL2L11, RBM38, SMAD6, C1orf56, PAFAH2, SLC25A25, TMEM185B, CYP1A2, IER5, WDR27, AGAP4, EEF1A2, IGFBP1, TMEM217, ARMH4, EPN2, AMZ1, TM9SF1, CCDC144A, MANEAL, RHEBL1, QSOX2, NR4A2, NPIPA1, HIVEP2, IGLL1, ATP1B2, SLC30A2, DNLZ, PIM1, NUMBL, NFATC4, IFFO1, CYP1B1, NPTX2, MVD, ATF3, PAM16, CMTM3, ARL14, SIM2, NOL6, MROH8, CD44, DLX2, KEAP1, TMEM233, TEP1, FAAP24, MCRIP1, PRKCE, CTAG2, FNIP2, ZNF395, NEFM, KCNK1, PMAIP1, CCDC85B, VCPKMT, CCDC88C, AMPD3, RGMB, TMEM131, ZDHHC8, IFITM1, MT1G, GRB7, WIPF1, RCE1, PLIN2, DNMT3L, RASEF, DCDC2C, POU2AF3, UGT1A1, RHOF, TUBD1, F8A1, PRR14, RRAGC, EFCAB5, STRIP1, ZDHHC18, REL, SLC6A6, ICOSLG, JAK2, COL7A1, RUSC1, PAXBP1, ID4, IRF4, NRBP1, ADAT3, ACSL5, ARC, FOS, OXSR1, CMC4, IL6R, TTC33, LRRC7, BCL6, HMGCS1, PDK4, RASGRF2, NIPAL1, GDNF, RRAD, EPOR, LPIN1, MAFA, CYP2C8, PDGFB, CAVIN4, PLEKHM1, DRC7, RDH13, ZNF419, KLF4, METRNL, PRAG1, RPAP1, ZNF333, CAPN12, DNAAF1, CHST10, SFT2D1, RASL12, C4orf54, GZMM, TMEM43, THBD, INPP5E, CPT1B, P2RX7, LCP1, SLC4A7, GARRE1, SH2D5, PLA2G2A, SPANXN5, MT1M, NPIPA5, SLC26A1, THSD4, ZSWIM4, IRAK2, SERTAD2, TMEM39A, PKMYT1, ZNF703, PDPR, ADM, LMCD1, G2E3, IFI44L, HEATR3, PPP1R18, MAP3K3, P4HA1, SPRY4, NTF3, DPM3, SNAI2, ZNF48, FBXO46, POLI, CYP2A7, AKAP12, ANKRD1, CACNA1H, ZNF749, NSMAF, GNA13, PRMT2IP, C15orf61, EPPK1, TUFT1, FOSL1, CYP2B6, PTPRG, NR4A1, DNAH17, MYOF, SV2B, GAL, RCL1, CHRAC1, GTPBP1, IRS2, HSD17B7, GREM1, CRCT1, CYP3A4, HSPA6, IFI16, NOD2, F8A3, MRPL53, TRAF1, GDF15, MT1H, E2F6, GAB2, EID3, CX3CL1, GLS, CCL5, TBC1D10B, BMAL2, ZNF519, CYP4F3, SERPINE1, ZNF12, ASB1, ATXN7, ALOXE3, TXNIP, CASP7, MMS19, PDE7B, RAD9A, EYA2, C1orf50, PWWP2B, BEST1, SMIM29, MAFK, MT1X, AHDC1, ECM1, CLN3, MAPK8IP3, ZIC5, TRIM68, ZNF697, H2BC21, FHDC1, FOSL2, FMNL2, PHLDA1, ZNF662, ASIC3, CARD9, CNOT6, CYP1A1, TRMT61A, LRRC75A, KRTAP4-4, BOLA2, TNIP2, TLE6
